Paper: PMC9621571
Gene lists read by software from the paper's tables and supplementary files (Rummagene). Names were converted to human gene symbols, whatever the organism studied; row order is not kept.

Column: can-21-0373_supplementary_figures_and_tables_supps1.docx-18-Gene
Caption: Click here for additional data file
Genes (19): AMBRA1 PHF8 PPP1R15B PARVA LDLR MESD ZNF8 CHP1 STT3A GGNBP2 ILK CTNNAL1 TRIP4 LIMS1 HSP90B1 FBXW7 ZNF598 EED TYMS

Column: can-21-0373_supplementary_figures_and_tables_supps1.docx-22-Gene
Caption: Click here for additional data file
Genes (23): ARIH2 KIRREL1 NRP1 ARNT ITPK1 CUL5 SUPT20H DUSP4 RNF7 CCNC UBE2F SOCS6 CBFB TAF5L SENP8 RUNX1 PTPN12 EP300 AHR PKD2 HAPSTR1 TADA1 UBA6

Column: can-21-0373_supplementary_dataset_5_supp5.xlsx-260140_3_supp_7541933_r2pzm7-Gene_ID
Caption: Click here for additional data file
Genes (123): SPOCK3 C4BPB EEIG1 TFRC CCN1 ANXA8L1 CACNG7 RALGDS NFKBIA MLF1 HBP1 DPH6 MELTF TMEM132A ZBTB24 MC1R LRRC20 NET1 PAPSS2 PLAC8 PRMT3 ID1 SLC2A12 SAT1 WWC1 STX1A ST3GAL5 ZG16B TSC22D2 SYDE2 P3H2 ZNF493 TBC1D2 CIART DLK2 COL6A1 AFG2B AP1M2 H3C3 MLXIPL CSF1 SORD CNKSR2 RNF128 AKR1C1 HLA-DPB1 FSTL1 LONRF2 MYO1F EVI2B TIMP1 CCBE1 COL12A1 LRP1 SESN3 PSAP CDH4 IQGAP2 RHBDF1 SLC25A45 KDM7A SUSD3 ZNF547 NEXN LAYN F3 TUBB3 AUH SSBP2 MB21D2 DUSP1 SLITRK6 IL11 ANKH ADAMTS16 CITED1 GGT1 LYZ LIMCH1 YPEL1 FAM89B BORCS5 G6PD TCN2 ADGRG6 IER5L SH2D5 ASRGL1 COL6A2 PHETA1 EFEMP1 DZANK1 COL18A1 ANKRD1 SERPIND1 HDAC9 CDK5R2 TEAD2 CST3 ITGA10 CST4 HYI SH3TC2 QPCT TCAP ADAM19 ICAM1 DPYSL3 CTSF NEGR1 TRIB1 HLA-B TNFSF10 FAHD2B METTL6 CTSD ITGA1 TSPYL4 NIPAL1 SLC43A2 ZNF599 SLFN5 TENT5B

Column: can-21-0373_supplementary_dataset_4_supp4.xlsx-260140_3_supp_7541932_r2p9m7-ENSEMBL
Caption: Click here for additional data file
Genes (373): CFAP45 APH1B IGFBPL1 GDF15 TPBG DOCK6 S100A6 PLEKHF1 RGS7 PSPH PTPRU INHBB PDE7B AKR1C3 TSC22D3 SLC6A9 DHRS7 CPE SEMA7A ADM2 FCMR IDH1 PBXIP1 ACSS1 MILR1 ANK2 TMEM231 ARHGAP40 SORCS3 HID1 RASD1 CFP EPHA4 RXRA PIEZO2 RBM24 NUPR1 PCK2 GBP2 GJA1 FUCA1 SERPINE1 FGF1 MANSC1 KRT81 CHAC1 SMPDL3B ILDR2 PPARGC1A CELSR1 MAL2 SEMA4F IL7R SMIM14 LFNG TMEM38A ASNS COL17A1 SCP2 EDN1 CLU LRP5 ZNF436 POSTN KLF9 EPB41L4A DZIP1L RAB3D PCSK9 SACK1A HHIP ID3 DCN ATP8A1 INHBA GPC3 TM7SF2 MARCHF1 SEMA3B BCAS3 ACSS2 RIMS2 ZNF573 ASPNAT C9orf152 SEL1L3 SLC44A5 VIPR1 LGALS3 CYP51A1 NQO1 PLEKHB1 SLCO4C1 WNT9A F2RL3 SLC2A3 FOXO1 SYT2 WDR72 GPR68 TSPAN8 LTBP1 JMY UCP2 MEGF8 SLC47A1 ZNF860 APOBEC3G FLNB P2RX6 COL1A1 VSTM2L TCEA2 PPIF VLDLR KLHL24 JDP2 NR4A2 COG6 ADAP1 MPP2 GSN OAS2 RGS4 FKBP10 LIMS2 CXCR4 PDE1C NTN4 SORL1 GAA SLC16A2 SELPLG CD99L2 XAF1 AOX1 PDCD1LG2 SLC16A5 ANGPTL2 DKK1 PTGES SERPINI1 F12 ASS1 FBLN1 DDIT4 YPEL2 SIMC1 SLC7A5 PHGDH MUSK RARG TNFRSF14 KRT7 GALNT12 PRSS2 TPCN1 HMGB3 ALPP WARS1 SCNN1A ADAM8 SMIM1 PDGFD IDH2 TSPAN13 CA12 AQP3 NLRP3 ITGB4 TGIF1 KLC4 RELT KLF2 IL18 ABCA1 TRANK1 ITGBL1 MYCT1 SCUBE3 S100A5 VSTM1 GBP4 PDE4D FST PNPLA7 RHOB PLEKHS1 GREM1 SLC12A8 FLNC LAMA5 CCNG2 NPAS3 OPTN NRG1 NDRG1 CREBRF TCP11L2 CPA4 MARCHF4 S100A4 BMF TTC39B ADIRF IFI27 RAB37 ALDH3B1 ADM KCTD11 LBH CD274 EPOP STING1 MFSD6 ELF3 MPP4 KRTAP2-3 CST7 ARHGEF2 PSAT1 CD55 CYP1B1 ABTB1 ADAMTS6 COL1A2 SLC1A4 LRATD2 PPFIBP2 MESP1 SLC16A12 AHNAK2 BGN ATP9A SPEF2 DNASE2 SHH NHERF1 FSCN1 THBD SPARC B3GNT7 KRT86 AXIN2 NRK SHANK2 CRTAM ANXA4 BCL2 CFAP251 MAP3K7CL MARVELD2 CEP68 ATRNL1 CBLB TP53INP1 HES2 ANGPT1 GALNT5 TCTA TMEM201 RPS6KA2 APOL6 PLAAT4 NEK11 CTSC ANGPTL4 ZNF345 VEGFA JUP H2AC11 CSGALNACT1 CLIC3 TRIB3 BBC3 DPYSL2 IL17D SPOCD1 AKNA IFNGR1 RAB27B MST1R PLXNA1 CDH2 RNASEL CPQ AGR2 FGF5 CALCOCO1 SPNS2 CTH TTLL4 PBX1 KRT80 GLI2 CST2 GAS7 FGF14 TSEN2 GRAMD4 ROGDI SYNJ2BP-COX16 IFITM10 PIK3C2B CARS1 SIGIRR CTC1 ZNF319 ZFP14 BCL3 CDON SERPINB1 DUSP2 VSIR YPEL3 RAB17 PLD1 IGFBP4 ADAMTS1 COL27A1 TGFBR3 MARCKSL1 ST6GAL1 AUNIP VCAN CMKLR1 ATP6V0D2 NCOA2 NOXA1 BPHL IQSEC2 SNCAIP TUBA1A SMPD1 PDE4B FKBP9 TSPAN1 MAP2K6 CYRIA STC2 SPHK1 TENM2 PTK2B NEURL1B SLIT2 PLLP CPED1 LLGL2 SPDEF SDR16C5 H6PD AMT KLF13 ABCD1 S100P G0S2 MOCOS ACTA2 GPR153 MB OXTR SLC45A3 ALDH3A2 PRX SMAD6 S100A2 PCDHB10 SLC67A1 SPINK4 SECTM1 ISG20 LGR5 NNMT

Column: can-21-0373_supplementary_dataset_4_supp4.xlsx-260140_3_supp_7541932_r2p9m7-SYMBOL
Caption: Click here for additional data file
Genes (373): NRK TSPAN13 CYP1B1 IFITM10 PPFIBP2 EDN1 SIMC1 MOCOS CD99L2 GREM1 MARVELD2 GPR68 FST PLEKHS1 MEGF8 HMGB3 IDH1 GSN HHIP YPEL2 IGFBP4 ABCA1 TPBG ZNF860 SHH ASPNAT HES2 ZNF573 SYNJ2BP-COX16 KLF2 CELSR1 ITGB4 RELT COL1A1 RAB27B ADAM8 SLC45A3 PPIF SLC6A9 DPYSL2 S100P CMKLR1 GLI2 MFSD6 PTPRU COL1A2 MANSC1 ALDH3B1 KRTAP2-3 PLLP CST7 SCNN1A CSGALNACT1 BCAS3 GPC3 OXTR RAB17 DOCK6 SEL1L3 PCDHB10 PLD1 TSC22D3 CTSC SLC12A8 SLC2A3 IDH2 ANK2 IQSEC2 ALPP SERPINI1 BCL2 PDE4D SMIM14 CPED1 RGS7 SLIT2 ARHGEF2 RGS4 FBLN1 GPR153 ADAMTS6 PCSK9 XAF1 KLC4 PLAAT4 TTLL4 SEMA7A WDR72 ABCD1 RXRA FGF1 G0S2 SLC16A5 PPARGC1A WNT9A DZIP1L KLF13 NOX5 AKR1C3 SIGIRR GRAMD4 PDE4B NDRG1 MAL2 TTC39B LIMS2 SLC16A2 CPA4 GJA1 THBD ISG20 SLC1A4 FKBP10 BGN AGR2 SPHK1 WARS1 ACSS2 S100A5 GAS7 CFAP251 TENM2 SHANK2 NHERF1 ACTA2 ALDH3A2 ADAMTS1 TRANK1 BBC3 FCMR CA12 NEK11 STC2 MST1R TMEM231 PBXIP1 SPEF2 IL7R NEURL1B SLC16A12 FLNC LGALS3 EPOP ELF3 PLEKHB1 CLU SYT2 DUSP2 LTBP1 SLC7A5 MT-ND6 SEMA3B SACK1A VSTM2L RBM24 TCP11L2 S100A2 JUP GALNT5 H6PD IGFBPL1 CBLB MPP4 UCP2 FGF5 TCTA LGR5 NPAS3 PTGES CPE CARS1 LRP5 IFNGR1 ADAP1 CXCR4 GDF15 AXIN2 PIK3C2B ZFP14 MARCKSL1 APH1B KLF9 GBP2 INHBB SPDEF ITGBL1 PLEKHF1 TP53INP1 H2AC11 LAMA5 ADM RIMS2 JMY VCAN CDH2 CD55 FOXO1 OPTN NNMT ILDR2 SPNS2 TCEA2 SMAD6 PRSS2 ANXA4 ATP9A CCNG2 PLXNA1 CD274 SMIM1 CTH LLGL2 CEP68 LRATD2 P2RX6 RNASEL FGF14 CPQ IL17D SEMA4F VLDLR TNFRSF14 TSPAN8 ID3 FLNB PHGDH MILR1 C9orf152 MAP2K6 MAP3K7CL ASS1 ACSS1 APOL6 GALNT12 PTK2B CYRIA DKK1 SPARC PDGFD TSPAN1 B3GNT7 VSTM1 CDON DHRS7 PBX1 ZNF436 TRIB3 OAS2 AMT ATP6V0D2 PDE1C FUCA1 PRX ARHGAP40 ZNF319 YPEL3 SMPDL3B KCTD11 APOBEC3G BPHL SORCS3 PNPLA7 TGIF1 NOXA1 ANGPTL2 NRG1 RAB3D VEGFA MB KRT7 SERPINB1 RAB37 TM7SF2 NR4A2 NTN4 PCK2 IL18 VSIR GAA RASD1 DNASE2 LFNG DCN CHAC1 CFAP45 RHOB LBH AQP3 NCOA2 BMF NUPR1 ASNS SECTM1 CTC1 F2RL3 AHNAK2 ANGPTL4 ST6GAL1 RARG ROGDI SLCO4C1 TUBA1A TGFBR3 PSAT1 SLC44A5 AKNA CFP SELPLG S100A4 HID1 TMEM201 POSTN DDIT4 CST2 SLC67A1 VIPR1 ZNF345 MESP1 COG6 COL27A1 STING1 BCL3 AOX1 SCP2 ANGPT1 SNCAIP SMPD1 MYCT1 PDCD1LG2 SCUBE3 RPS6KA2 NLRP3 NQO1 CALCOCO1 SPOCD1 KRT80 TMEM38A CRTAM ADM2 TPCN1 PIEZO2 IFI27 KRT86 CLIC3 MUSK SERPINE1 FSCN1 PDE7B SPINK4 ABTB1 ADIRF COL17A1 KLHL24 S100A6 PSPH SLC47A1 CREBRF ATP8A1 ATRNL1 INHBA SDR16C5 EPB41L4A TSEN2 JDP2 AUNIP F12 FKBP9 CYP51A1 GBP4 SORL1 EPHA4 MPP2 KRT81

Column: can-21-0373_supplementary_dataset_3_supp3.xlsx-260140_3_supp_7541931_r2pym7-ENSEMBL
Caption: Click here for additional data file
Genes (414): STC2 HES2 GALNT5 PPP1R9A ROBO2 SYT1 CXCR4 CDCA7L PDE8B MAP3K7CL PDE1C IL18 NES NEK11 SORCS3 PODXL KLHL35 FLT1 MARCHF1 COL5A2 SPOCD1 ACSS3 ADM VSTM1 LYPD8 DNMT3A CRYAB MAGEH1 NAP1L5 ALDH3A1 ZNF92 FNDC4 DCLK1 ADAM8 PROX1 IL7R PTGES CRABP2 AQP11 H2BC11 ITGBL1 ZNF93 MTMR11 AKR1C3 CALHM3 SPINK4 LCTL ATL1 CALHM6 APOBEC3D TIMP4 COL1A2 DGAT2 PPP4R3C SRC DMD RHOF LDOC1 MRPL23 MYH15 EDN2 SLC47A1 AFP PLEKHB1 PBX1 ASAP3 CLIC5 AR RASD1 CPPED1 ANGPTL2 ENTPD3 HSPB6 CTH S1PR3 HLA-DPA1 GJB2 COBLL1 CNIH3 TIGD6 TAGLN3 SHROOM2 PPP2R2C ZBTB9 ACTA2 CPM SPOCK1 TGFA LZTS1 TRPV4 TBC1D2B HOXB5 CSPG4 GLB1L2 SLITRK5 SPARC PLAAT4 DYNLT2B CLDN11 BATF HCAR1 GREM1 ZNF467 PRKAR2B ARRDC4 MDK WNT9A CCDC71L RADIL SLC37A2 ADAMTS1 COL3A1 RASSF2 RASGRF1 PSORS1C1 VIPR1 RELL2 TBXAS1 VSIG1 AP1S1 THBS1 MMP1 KRABD1 PTPRQ S100A5 AIF1L C1orf56 TMEM163 LYPD6 ABCA1 SLITRK1 WHR1 NRK STN1 TMEM144 GPSM1 GPAT2 TRNP1 NEIL1 TSPYL5 DIPK1B SLCO3A1 TNIK KLHL3 LYPD6B GFPT2 RIMS2 ACTRT3 AP5Z1 HLX EREG LAMA5 FJX1 DOK6 EDN1 GSTK1 LRP5 PLEKHA7 FRMD4B SYT2 ZNF704 GRAMD1B LILRB1 TENM1 LGR5 CGNL1 SPANXB1 EPCAM EGFL7 ORAI2 PARD6B ADGRG1 GFAP CEMIP FRMPD4 GAL3ST4 COL1A1 TP53INP1 SIX3 STON2 MST1R MATN2 AXIN2 NNMT ALKBH4 ADIRF CDH2 ECHDC3 RGCC CT83 PALM KBTBD8 CXCL3 PCDHGA1 GBP2 CA12 CST1 ST8SIA4 ZNF497 FOXP2 PSD4 PDK4 PDGFA SOX4 RIMS1 DAPK1 FAM174B CCDC126 NLRP3 ABCC3 WNT5A BGN HDAC11 TNFRSF11B TENM2 KISS1 IFI27 FBXL16 GPR153 OXTR TNFRSF14 DNAH2 SULF1 MUC1 LAPTM5 ARNT2 UCHL1 VCAN COXFA4L3 F2RL3 MAGEC1 TNFRSF1B PTPRU MT1A CLIC3 EYA4 FADS3 MUSK NRG2 COLGALT2 C6orf132 TCAF1 SEMA3B BCHE AQP3 KYNU CABYR ELN NEDD9 PPARG ATP6V0A4 IL24 NR4A2 GPR158 ABCG2 MYEF2 NEK3 HSD17B2 SMIM14 ASPHD2 TAGLN RRAGB HTRA1 PNMA8A SLC44A5 ATP8A1 TRIB3 DTX3 DCN SLC27A3 EPB41L1 TMEM171 ZNF324B RGS7 TMEM229B STC1 ZMYM5 TMEM121 SCARF2 WNT11 THBS2 C1orf167 NAPEPLD SAA1 ANKRD30B JAG2 DCAF8L2 LYPD1 CPA4 PRRX1 SAA2 USP51 MARCHF4 PGM5 AMPH SLC16A1 BMERB1 DNAJC6 MICALL2 MYCT1 SCNN1A PKIA ZNF530 ILK PSTPIP2 ALDH3A2 ICAM2 SYBU PCDH18 ZNF619 ZNF300 ITGB4 COL8A1 ENDOG CTSS HLA-DRB1 CTSH SORBS2 PIK3C2B SETBP1 THY1 CRACR2A FSIP2 PSMG3 NGF ADGRF1 COL4A5 CSRNP1 FFAR4 RBM47 SEMA5A DHRS13 LAMA4 LSR NRXN3 SFT2D3 CALB2 LOX PLLP KRTAP2-3 SSX1 PLD5 LAIR2 ADGRE1 WFS1 SGK1 NFATC1 SOX6 DUSP10 AQP5 FBLIM1 CRISPLD2 FOLR1 PCDHB8 SHH CD96 DMBT1 ZNF430 IQSEC2 SLAMF7 SERPINF2 PEX39 BEX5 INHBA TRIL PLAU L1CAM GALNT14 ANO2 CRADD SPANXC PRR16 ARHGEF5 IGFBP5 SMOX CDA POSTN CRISPLD1 FABP5 FAT3 NECTIN1 RBFOX3 KIF17 CDH18 MMP16 BMP2 PCSK1N BANK1 LRRC75B PECAM1 RXRA ARL10 COX7B2 PRSS3 SARDH CFAP45 TOGARAM2 DYSF AFAP1L2 CATSPERT MAST4 EEF1A2 SPANXD SIMC1 NANOS1 SCARA3 S100A2 B3GNT7 ZNF415 CASP2 IFI44 HLA-DRA PTPRE GSTM3

Column: can-21-0373_supplementary_dataset_3_supp3.xlsx-260140_3_supp_7541931_r2pym7-SYMBOL
Caption: Click here for additional data file
Genes (413): MAGEH1 NECTIN1 IFI27 FLT1 LAPTM5 COL1A1 HLA-DPA1 SULF1 PPP4R3C MT1A INHBA ZNF497 PLEKHA7 RADIL APOBEC3D PDK4 ITGBL1 FADS3 CDCA7L CRISPLD1 PLLP TP53INP1 IFI44 MUC1 DYNLT2B ACSS3 SLC27A3 ARRDC4 EGFL7 WNT9A C6orf132 PDGFA FRMD4B ADGRG1 KLHL35 PCDHGA1 ADGRF1 CD96 STN1 ZBTB9 PSTPIP2 SCARA3 HES2 PRRX1 BGN MRPL23 SLITRK1 NAPEPLD BMP2 PKIA PSORS1C1 SYT1 MYEF2 VSTM1 KBTBD8 ZNF530 TRIL ZNF93 GRAMD1B GPR158 TRIB3 IGFBP5 CCDC126 THY1 ADGRE1 PLAAT4 PPP2R2C JAG2 ALKBH4 ADAMTS1 ABCA1 NLRP3 PTPRE EYA4 MAGEC1 RXRA HSPB6 STON2 RASGRF1 SIMC1 FRMPD4 RASSF2 LZTS1 RELL2 PPP1R9A DHRS13 LAMA5 COL4A5 CALB2 CGNL1 ALDH3A1 DNMT3A SLC37A2 AQP11 DCLK1 PCDHB8 LYPD1 FNDC4 NES CRYAB MYCT1 KIF17 THBS1 GALNT14 CSRNP1 S100A2 ICAM2 EPB41L1 LYPD8 SYT2 CRISPLD2 GPAT2 NGF NANOS1 S1PR3 BMERB1 DCN DYSF FSIP2 SPOCK1 HTRA1 HLX DIPK1B GFAP PTGES LAMA4 SAA2 COL3A1 CTH SARDH TMEM171 MAP3K7CL ALDH3A2 CABYR ZNF324B ANGPTL2 COL1A2 PTPRU ADIRF AMPH ARNT2 NNMT TAGLN3 CXCR4 MTMR11 MAST4 RBFOX3 SLC16A1 B3GNT7 SOX4 WNT5A MICALL2 THBS2 PCSK1N AR PNMA8A PGM5 HDAC11 SFT2D3 ZNF467 SGK1 NEIL1 ZNF704 TMEM121 PBX1 SLC44A5 CRADD FFAR4 TRPV4 NRK LILRB1 LDOC1 FAT3 MMP16 IL24 MATN2 CTSH SHROOM2 LSR TAGLN AQP5 GPR153 COX7B2 DMD KYNU SLAMF7 ADAM8 RBM47 USP51 SORCS3 EEF1A2 RRAGB CDA GALNT5 PDE8B WNT11 VSIG1 ATP8A1 CFAP45 TMEM144 PSD4 SLCO3A1 NEDD9 ATP6V0A4 ZNF92 HOXB5 BANK1 LGR5 H2BC11 KLHL3 ZNF300 STC2 GBP2 F2RL3 ITGB4 WFS1 ENTPD3 EDN1 TGFA COL8A1 AP1S1 VIPR1 RGCC RIMS2 NRXN3 SLC47A1 CALHM6 CTSS EDN2 CNIH3 SPANXB1 SMOX TMEM229B DOK6 SIX3 PPARG ATL1 CASP2 BATF GJB2 RIMS1 ABCC3 ACTRT3 EPCAM FOLR1 GSTK1 CPPED1 SRC PECAM1 FOXP2 CRACR2A C1orf56 TCAF1 SHH CDH18 TNFRSF14 NRG2 LYPD6 C1orf167 SSX1 CALHM3 COXFA4L3 GPSM1 DMBT1 LRRC75B CCDC71L FBXL16 HLA-DRA DUSP10 FAM174B KRTAP2-3 PRKAR2B SEMA5A SETBP1 ZMYM5 FABP5 MMP1 PDE1C ABCG2 MDK MST1R PLEKHB1 FJX1 PSMG3 DGAT2 NOX5 CDH2 DTX3 NFATC1 TNIK ROBO2 GLB1L2 TNFRSF11B AFAP1L2 PEX39 DCAF8L2 SPOCD1 COL5A2 TSPYL5 HCAR1 CLIC3 NEK3 HLA-DRB1 CLDN11 SLITRK5 ZNF430 AXIN2 LRP5 PLD5 S100A5 DNAJC6 ILK PTPRQ AIF1L ACTA2 SERPINF2 NEK11 ADM LAIR2 PROX1 GFPT2 WHR1 CPA4 HSD17B2 IL18 KRABD1 TIMP4 CATSPERT GSTM3 ASAP3 ZNF619 IQSEC2 PLAU TENM2 AKR1C3 NAP1L5 CLIC5 TBC1D2B DNAH2 BCHE LOX ENDOG ARL10 DAPK1 SYBU FBLIM1 SMIM14 ANO2 ST8SIA4 IL7R ASPHD2 LYPD6B STC1 SCNN1A AP5Z1 CPM RASD1 TIGD6 SPINK4 POSTN ARHGEF5 PALM PCDH18 SAA1 GREM1 OXTR SPANXC ELN CEMIP TRNP1 CRABP2 TOGARAM2 TMEM163 TBXAS1 SCARF2 PARD6B AFP PRSS3 CST1 PODXL CSPG4 MYH15 UCHL1 CA12 EREG PRR16 SPARC RGS7 MUSK AQP3 TNFRSF1B BEX5 SOX6 RHOF LCTL ECHDC3 KISS1 ANKRD30B VCAN PIK3C2B SEMA3B CT83 ORAI2 SORBS2 L1CAM SPANXD ZNF415 GAL3ST4 TENM1 COLGALT2 COBLL1 CXCL3 NR4A2
